Gene lists read by software from the paper's tables and supplementary files (Rummagene). Names were converted to human gene symbols, whatever the organism studied; row order is not kept.

Genes (8): E2F7 MAGI1 MYO3B PTPN13 RCOR1 TGM4 UBAC2 XKR6
Column: 41598_2021_Article_85871.nxml--Gene
Caption: suggested they represent a single genome-wide significant locus and eleven independent suggestive loci (Table **3**)  Summary statistics for lead SNPs that reached a significance threshold of p < 1E−06, ordered by p valueRCOR1UBAC2ARID5BaPTPN13F12/GRK6TGM4ZNF318aE2F7XKR6MYO3BMAGI1LINC02016b

Paper: PMC7979698
